Paper: PMC8699275
Gene lists read by software from the paper's tables and supplementary files (Rummagene). Names were converted to human gene symbols, whatever the organism studied; row order is not kept.

Column: cancers-13-06385.nxml--Class
Caption: the mixed effects of PARP inhibition in several subtypes of leukemia and myeloproliferative disorders (**Table 1**)  Preclinical Results of PARP Inhibitor Monotherapy in Defined Molecular Subtypes of Myeloid NeoplasmsAMLAPLCMLMLLMPN
Genes (6): ABL1 DNMT1 HDAC9 JAK2 TNFSF10 WEE1
